Paper: PMC11561457
Gene lists read by software from the paper's tables and supplementary files (Rummagene). Names were converted to human gene symbols, whatever the organism studied; row order is not kept.

Column: mmc1.pdf-0-Genes; mmc2.pdf-7-Genes
Genes (21): ACTA2 ALDH1A2 BNC1 C3 CDH1 CDH2 CNN1 DLK1 EFEMP1 GAPDH ITLN1 MSLN PDGFRA RGS5 SMAD2 SMAD3 SMAD4 TAGLN TBX18 UPK3B WT1

Column: mmc1.pdf-1-NG2; mmc2.pdf-8-NG2
Genes (17): ACTB ACVRL1 CCND1 CDK4 CDK6 ETS1 KLF2 PRMT1 SMAD1 SMAD5 SNAI1 SNAI2 TBP TGFBR1 TNNI1 TP53 ZEB1
